Paper: PMC12202500 (part 4 of 4)
Gene lists read by software from the paper's tables and supplementary files (Rummagene). Names were converted to human gene symbols, whatever the organism studied; row order is not kept.

Column: 43018_2025_963_MOESM14_ESM.xlsx-ED_Fig_3i_ref_markergenesetl-Pozniak_Stress_hypoxia_response
Genes (159): FAM162A, BNIP3, ASPH, ALDOC, AHNAK, AP2B1, HILPDA, RPS29, RNF24, INTU, CCDC80, ZMYND8, EIF1, PGK1, BRD2, SARAF, RLF, NDRG1, ENO1, FXYD1, PRP4K, COXFA4L2, ADM, ANKRD37, STXBP1, WSB1, NR2F1, ARRDC3, RPL36, FKBP9, SLC5A3, DDIT4, SLC2A1, SHMT2, H2AC6, IGFBP2, FN1, PLIN2, CFDP1, NRN1, DDIT3, TF, GSTM3, FXR1, TCEA1, SERPINB6, PEG10, PDK1, ZNF292, FLNB, DDX18, H4C3, TRIM2, SLC16A1, SERPINB1, PFKFB4, TRIB2, EGLN1, PKM, ATP5ME, ABCA1, GAPDH, PRAME, LDHA, IRF2BP2, ARLN, PHPT1, NXPH4, AEBP1, SPP1, PLCG2, C1S, FBXO7, RNASE1, PLOD1, ALDOA, MDK, NFE2L2, TUT4, VEGFA, TXNRD1, FSTL1, SLC7A5, RNF19A, KLHL24, RPL22, ZFP36L1, AK4, EFR3B, HK2, MIF, KDM3A, UPP1, TIMP3, SLC7A8, BHLHE41, COX20, DCT, NQO1, SPRY1, BIRC7, GPI, AKAP12, ST13, UGP2, NOL3, SEC61G, C8orf33, SRRM1, P4HB, SLC6A8, DDX41, ERO1A, CITED1, SOX4, TMSB10, P4HA1, SCD, FXYD3, FCGR2A, TPI1, ENO2, TRA2A, HES1, TSLIG2, IGFBP5, RPS28, ANGPTL4, CHD1L, EGFL7, TNRC6B, CDH19, DYNC1I2, SLC16A3, SEZ6L2, S100A6, SQSTM1, ATF4, HSP90B1, AMD1, ZRANB2, DNAJB4, P4HA2, LEPROTL1, ZDBF2, BHLHE40, PLXNB2, TENT5A, WDR45B, PLOD2, SERPINH1, A2M, SLC2A3, LGI4, TNFRSF14, AKAP9, NBL1, BNIP3L, N4BP2L2

Column: 43018_2025_963_MOESM14_ESM.xlsx-ED_Fig_3i_ref_markergenesetl-Pozniak_Stress_p53_response
Genes (59): TRPM1, JUN, NHLRC3, ERICH1, MCOLN3, RNMT, KANSL1, ILF3, WSB1, MICAL3, ZNF704, RSRP1, ARGLU1, SRSF10, SON, HNRNPU, CCNL1, ARID1B, IFI44L, RBM25, FMN1, VMP1, CALD1, ANKRD28, GON4L, TCF25, RGS12, N4BP2L2, FUS, MYO5A, SLC25A37, INTS6, PPP1R15A, HMCN1, HSPA1A, LYST, NKTR, LUC7L3, RBM39, MDM4, SF1, IGF2BP2, TAF1D, CCNL2, PNISR, OGFR, IVNS1ABP, PNN, SPG7, ATP6V0A1, PAX3, SFPQ, PLEKHA5, MAML2, SORBS2, ATM, HPS4, SMG1, CHD9

Column: 43018_2025_963_MOESM14_ESM.xlsx-ED_Fig_3i_ref_markergenesetl-Verfaillie_PRO
Genes (368): LAMC3, CABLES1, BICDL1, RASIP1, PMP2, PHACTR1, RIMS4, ANKRD6, CARD14, MYO16, FAXC, ALDH1A2, FGF13, SAMD5, GFPT2, ACAN, TAFA5, BRSK2, OPLAH, NSG1, RNF125, SCIN, NKAIN4, MYH14, MITF, GPM6A, RRAGD, PRKCB, SOX10, BHLHE41, DAPK1, SLC16A10, SORCS1, PIP5K1B, BEST1, KLF15, HEY2, KCNS1, PRXL2A, ST6GALNAC2, PCSK9, MYOM2, TMCC2, SS18L1, SLAIN1, SEMA6A, PRR5, SCML4, DENND1C, CES3, LONRF3, ERBB3, CNTN3, IGF1, ST6GALNAC1, EPHA5, MPZ, APOD, C11orf96, SLC27A3, CCL18, TRIM63, PLEKHB1, ENTREP1, LMTK1, NR4A3, GNAL, TEX15, QPCT, TUBB4A, ADAMTS17, WIPF3, ITIH5, SHC2, DIPK1C, ITGA9, RASEF, B3GAT1, PPP1R14C, SESN3, ITGA7, APOC1, SLC7A8, PAG1, MYO1D, PNLIPRP3, LRRC4, KDR, CRYAB, WNK2, FAM167B, PIK3AP1, PRDM7, CERS1, LRRC4B, ROBO2, MREG, ADCY1, TYRP1, RENBP, SLC16A6, STOX2, SLC35F1, RAB33A, LDLRAD4, ISM1, SLC12A7, CA8, ASPNAT, CPN1, SORT1, SLC24A4, LAMA1, TTYH2, ST3GAL4, TMC6, S100B, TKTL1, PAEP, CTSH, CRTAC1, DUSP15, MAF, ALDH1A1, CELF2, GJB1, MAPT, FAM20A, KCNAB2, ANO4, TC2N, ALDH3B2, CPVL, NUP210, FXYD3, TNFRSF14, POU3F3, GOLGA7B, RAB6B, ST3GAL6, ITPKB, MFSD12, CTNNA2, MAST1, HSPB8, PRKCZ, MLANA, CDH1, ACP5, SYT3, GALNT3, RXRG, GNG7, ABCB5, CAPG, PLXNC1, PLEKHG1, EGLN3, HES6, NRG3, IL16, FBXL16, PLEKHH1, NR4A1, MLIP, COBL, TBC1D7, MSI1, TMEM255A, TMTC2, MOB3B, KBTBD11, FGD4, CITED1, TINCR, TFCP2L1, PDZRN3, SH3TC1, EXTL1, RLBP1, BAMBI, MCF2L, CEACAM1, PRUNE2, GREB1, TENM1, CHL1, ATRNL1, TESK2, CCDC171, SGCD, LPL, SCUBE2, COL25A1, ZDHHC11B, PROS1, TAMALIN, PDE3B, NALF2, NKX2-5, CYGB, MID2, OLFM2, ENTHD1, CRACD, SGK1, GJA3, RETREG1, TSPAN7, GLB1L2, TRPM8, DLL3, CDK2, AKAP19, CAPN3, EFR3B, FRMD4B, PLCL1, MELTF, PPARGC1A, KIT, PKLR, ZNF536, LRGUK, FAM53B, GDPD5, SLC45A2, HRK, MAPK4, PIR, RAB38, LCP2, PRKCH, TNFRSF19, CA14, INPP5F, PNMA8A, ROPN1, C10orf90, SOX8, NPAS1, ASB4, CNTN1, TMEM229B, CFAP61, IRX6, MMP8, SORBS1, GRK3, SBK1, SLC17A9, COL9A3, VGF, B4GALNT3, LGI3, LINGO1, EDNRB, ST8SIA6, SDC3, PGBD5, GPR137B, CHST6, MBP, ROPN1B, BCAN, IL12RB2, RGS1, MPPED2, PTPRZ1, NMRK2, GPM6B, SHTN1, IGSF11, KRTAP19-1, SHE, PRODH, CACNA1H, CIART, NDN, NKAIN1, SFTPC, MERTK, DCT, APOE, CYP27A1, CLDN14, EGR3, TRPM1, RAB17, HEY1, CDH19, FAM174B, TMPRSS13, SLC24A5, LRP2, TSPAN10, CACNA1D, SGCA, LAD1, SORL1, PPM1H, SLC22A23, AP1S2, SOX6, CHN2, TEKTIP1, BIRC7, NAT16, TRIM51, GAS7, RASSF2, PRSS33, IL6R, ITGAX, CASKIN1, KNDC1, RASGEF1A, RAB11FIP4, LARGE1, PLA1A, CDK5R1, IL17D, ATP10A, CECR2, POU3F2, BAAT, ADAM23, DLGAP1, PMEL, GAB2, ST6GAL1, PKNOX2, GSTT1, POU3F1, ADGRB1, SLC38A8, HPGD, GPR143, ASRGL1, GAPDHS, MXI1, SLC7A4, TYR, ISG20, PELI2, SPTBN2, RAP1GAP, OGDHL, RPS6KA2, STXBP6, TTC39A, PDK4, CDH3, OCA2, ASAH1, PLP1, GYG2, LZTS1, CXADR, MGAT4A, RAB3C, TMPRSS5, ZNF704, IRF4, ADCY2, MAGEB2, HMCN1, FAM124A

Column: 43018_2025_963_MOESM14_ESM.xlsx-ED_Fig_3i_ref_markergenesetl-Verfaillie_INV
Genes (432): ADAMTS12, EFEMP1, SLIT2, FAM20C, MMP2, TRPC4, CDH12, FBN1, CXCL8, DOCK2, F2RL2, AMIGO2, SRGN, APBB1IP, FOXF1, LOX, OXTR, IL7R, IGFBP6, LTBP1, ZNF804A, CCN1, IL32, FAM180A, GDF5, CLDN11, ZNF185, BNC1, TGM2, PDCD1LG2, INSYN2B, WNT5B, SPANXD, GPR68, CCDC68, KCNMA1, SCG2, ADGRL2, NTSR1, RIPOR3, MECOM, PRDM1, SAMD9L, MYCT1, KLHL4, CRIM1, GCNT1, HRH1, MPP4, SPEG, FGF2, CCL5, HECW2, RRAD, PCDHGA7, EPHA2, RAB27B, DKK1, PDGFC, TGFB2, TRIM22, HIC1, PARM1, SPRED3, FPR3, CA9, IFI44L, TNFRSF11B, CMKLR2, COL5A2, FLNB, GALNT13, DDAH1, SECTM1, SRPX2, OAS2, MYPN, EFEMP2, ADGRG7, LAYN, IL6, GABRA2, PIP5KL1, GLIS3, CXCL3, CLIC2, AOX1, TRHDE, FGF5, NR2F1, CFH, GABRQ, ABI3BP, ZFY, GPR39, STC1, SERPINB7, CDA, TNFSF18, RRAS, SLFN11, COL8A1, ANXA10, LRRC15, KRT8, RELN, XAF1, COL6A3, SPANXC, TAGLN, ADAM19, GPR176, JPH2, CD163L1, AMPD3, THSD4, TNFRSF10A, PLAU, FOXG1, POSTN, DCN, LAMB3, CRISPLD2, C6orf141, PCDHB3, IL1B, CPE, INHBA, CXCL1, THBD, EDIL3, ACE, MX2, ADGRL4, NGEF, F2RL1, PTGFR, TFPI2, ALPK2, BLK, SERPINB2, BCL3, NNMT, C12orf75, CACNA1C, ANPEP, IL20RB, ECSCR, TDRD9, ZNF415, NLRP3, GSTM1, LRATD1, PPP4R3C, VEGFC, NMI, LDB2, PODXL, ADAM8, ITGA11, COL5A1, IFI27, S1PR3, NID2, HTR1F, COL6A1, GBP4, ADAMTS6, TSPYL5, CDH6, MEOX2, CLMP, FMOD, RTN1, RAB3B, DPF3, CD248, MX1, SPATA18, BDKRB2, SH2D4A, TSLP, EIF1AY, ABCC9, S100A16, KCNT2, PPARG, COL4A6, CDH13, CA12, ABCC3, USP9Y, EREG, COL6A2, OSMR, EGFR, APOL3, LPAR1, FAM43B, HTR7, CAMK1D, IKZF2, NMNAT2, DPYD, TENM2, IL1A, IGFBP3, MT1A, MMP19, BASP1, C3, KRT18, TFPI, MXRA5, PBX1, CCL2, FIBCD1, HSPB6, MAGEC2, IL33R, FRMPD4, DDX3Y, NTNG1, TMEM200B, RFLNA, FGF1, TMEM200A, MYLK, COLEC12, MPP7, SLC14A1, GALNT6, NTN4, A4GALT, ARHGDIB, BIRC3, PDZD2, DSE, IFIT1, SUSD1, MAGEA10, TRABD2A, KDM5D, ADAMTS4, TOX2, C1R, IFI44, SCN2A, SSTR1, TPM2, PLAUR, CCBE1, S1PR1, IL18R1, CFI, CLU, OASL, EPHB2, CHMP4C, FOXC2, SHC3, ARTN, PRTFDC1, DNAH2, ESM1, STK33, STAC, THBS1, VIPR1, MAGEA11, HACD4, JCAD, LOXL1, G0S2, PTX3, NPTX1, CYP27C1, COL1A2, ISG15, FLNC, IRAK2, LY6K, PRDM8, EDN1, SERPINE1, TLE4, KRT80, TRIML2, GABRE, ATP8B1, TNFRSF9, COL12A1, RARRES1, FOXE1, PITX1, COL1A1, IRF1, ITGA2, SAMD12, RGS4, PAPPA2, ZNF385D, NALF1, IGFN1, SCN9A, NRG1, NETO1, TMEM119, SPOCK1, RASGRF2, CCN4, HHIPL2, BMAL2, SLC15A3, GLIPR1, FAM167A, GREM1, B3GNT9, FPR1, GALNT5, LYPD6B, VCAM1, SULF1, NUAK2, CHRDL1, PTPRN, PXDN, CDK15, DPEP3, UTY, PCDHGB4, AR, EMILIN1, SCG5, SPOCD1, SOX9, IDO1, RYR2, MYL9, SH3RF2, COL13A1, FOXR2, LTBP2, COL3A1, TMEM158, VGLL3, CYP1B1, DKK3, MT1E, PAPPA, DOCK3, PDGFRB, STC2, TNFAIP2, AKR1C3, SCARA3, IL11, WNT7B, SLC16A2, SYT1, WNT5A, STEAP2, AXL, NHS, ITGBL1, SOD3, EFNB2, SLC16A9, S100A4, PCDHGA11, RSAD2, PSG5, CFB, ARHGAP22, TOR4A, CPA3, ITGA5, ADAMTSL1, LAMA3, PLAAT4, FBN2, LAMC2, MUC13, TCF4, ANOS1, TRIM58, PKP2, HS3ST3A1, SYBU, VASN, NEXN, MAGEA4, ANGPTL4, CD96, AMZ1, PDGFB, SSC5D, NRP1, DENND2A, FZD2, ODAD2, ERRFI1, KRT81, GUCY1B1, GBP1, HSPB7, ITGB4, SMOC1, IL4I1, EPS8L2, LRRC17, INHBE, CREB3L1, PDE1C, MGST1, MKX, RPS4Y1, POU2F2, CCDC80, VIT, VCAN, CPA4, CSF1R, PCOLCE, LOXL2, IFITM1, PCDH10, LAPTM5, IFI6, BDNF, CXCL2, PLAGL1

Column: 43018_2025_963_MOESM14_ESM.xlsx-ED_Fig_3i_ref_markergenesetl-Verfaillie_IMMUNE
Genes (1111): CD3G, CCL5, BTK, IL9R, LPXN, CYLD, KLHL6, ADAM28, AGAP2, MCUB, EPSTI1, GJD3, FLI1, TAGAP, IRAG2, MADCAM1, IGSF6, S100Z, PROC, ECEL1, RHOH, GBP3, RNASE2, DOK2, CCDC141, PIM2, HAPLN3, GIMAP6, GNLY, LGALS9C, FAAH2, ST8SIA4, KIR2DL4, MEFV, ITGAX, CEACAM3, C1QA, CST2, OR52N4, HBD, GZMK, GATA3, ADAM8, CD53, ARHGAP15, DCAF8L1, BATF2, TYMP, TMPRSS3, ADORA2A, TNFRSF17, LST1, BTNL3, TMC8, CLEC7A, VNN2, CYRIA, IPCEF1, TVP23A, GAGE12D, SIDT1, DOK3, LAMP3, CP, PPP1R2C, DTHD1, GCH1, SLC4A1, GPR25, KMO, FCGR3A, DBH, PMCH, CD38, TNFRSF13B, GTSF1L, INSL3, ZBED2, VIPR2, PRAM1, RSPO1, NTNG2, IL18R1, AICDA, GPRC5D, MPEG1, FUCA1, LTC4S, SIRPG, SLFN14, NOL4, DENND3, ERMN, MYO1F, NUAK2, COLQ, LIME1, ITGAM, CLEC4C, CLNK, ALOX5, CD28, PLA2G2D, CCL7, CD22, DEF6, PDCD1, BLK, PLCG2, MMRN1, CCR9, CACNA1I, KLRF1, GCSAM, SERPINA1, PSMB8, GAB3, CCR7, CCL25, PIK3AP1, JAKMIP1, SCT, NCR1, WAS, REG4, TREML1, SPN, IL2RG, VNN1, SLC32A1, IRF1, LYL1, KLRC4, ENPP7, KCNN3, CR2, IFIH1, CALHM6, FCRL4, RIC3, POU2F2, CCL3, COL4A4, BTNL8, HEMGN, CEACAM21, CFP, SSTR3, NAP1L2, CD27, PRKCH, CLEC4M, CYTH4, GP1BA, RASGRP1, CD160, RASSF4, HSF5, TREM2, CD79A, OR13A1, ACSM5, GTSF1, GSDMB, CD1D, CASS4, P2RY10, CSF3R, PTPRC, PSMB10, LGALS14, RCSD1, LILRB5, KIR3DL3, XIRP1, CDX1, TNFAIP2, CSF2RB, XAF1, C2, ARHGAP27, CMPK2, DGKA, CCL22, ITIH4, CD69, HCST, STAC3, LCP1, MFNG, CD80, IL23A, IL34, GBP1, TMEM130, OAS2, TIGIT, EOMES, CD33, GIMAP2, STAT1, P2RY14, OR5C1, VAV1, TOX, VSIG1, HMGCLL1, IRF5, NLRP7, DHRS9, DPT, GJA10, ATP2A3, GPAT2, CYTIP, PLAAT4, NEURL3, LYN, ACSL6, CCL3L1, CCNI2, XKR4, PRDM1, RNASE6, RFTN1, CR1L, SYCE1, SEMA4D, ARHGAP9, GPR65, DAO, VPREB3, PRODH2, TDRD1, TTBK1, PSG2, ACSL5, IDO2, OLR1, TLR7, UNC45B, STX11, FERMT3, LILRA5, NMI, TRAPPC3L, IL10, P2RX2, TENT5C, KIR2DL1, SH2D3C, IL12RB1, MLKL, SIGLEC9, ZAP70, PADI4, CD70, CCND2, FCRL1, C1QC, PSD4, CCRL2, SULT1B1, PLCXD2, CPXCR1, CFB, BCL11A, IL15, SQOR, FCAMR, LINGO4, FMO2, FLT3LG, PKD2L1, PTK2B, TTC9, FCAR, COL4A3, TMEM150B, IFNB1, MAN1A1, LTA, CD40, LGALS9B, PTPRO, MEI1, LRP2, IL15RA, SERPINA9, BANK1, DERL3, LILRA2, NOD2, TRIM69, TTC24, APOBEC3A, INPP5D, KIF19, ZNF804A, ITGAD, NPY5R, NLRC5, CIBAR2, SHD, DENND1C, RASGEF1A, CD163, PLD4, BCAS4, B2M, PRF1, NME8, TMEM156, LCK, CD74, TTC16, SAMD7, PDE6H, NLRC3, SIGLEC5, IFIT3, SPIB, SNAP91, IFNL1, TNFRSF9, CLEC6A, LINGO3, TNFSF12-TNFSF13, ANKRD34B, CRTAM, CCL16, FAM107B, ARRDC5, SPINK2, CCL14, SPATC1, JSRP1, AMPD3, UTS2R, DMRTC1B, HPR, CD209, ZNF831, FCGR1A, IL22RA2, PYHIN1, P2RX5, CCL1, CD247, CLEC10A, OR4C6, LY75, TNFSF13B, TMEM176B, IFI44L, FYB1, KSR2, SH2D1A, CHIT1, MS4A4A, JAK3, TMEM132C, BTN1A1, NLRP1, CORO1A, CXCL10, ARHGAP45, CCDC42, FGD3, SH2D1B, GZMM, SIRPB2, GPR68, MATK, TAP1, CD79B, LMO2, ASCL2, BIN2, LILRB2, HAVCR2, SIAH3, KLHDC7B, SIGLEC8, APOBR, PLEKHG7, LILRB1, SSX2, ADGRE1, CDH17, TNFSF14, ATP8B4, OR3A3, MAP3K8, IFNG, DTX1, BCL11B, STAT4, OR52N2, CSF1, LRRC55, PSTPIP2, KLRD1, PTAFR, FPR2, CLEC4A, CD3D, SHISA3, SPTA1, CRIP3, CCR8, LAT2, ADH1B, GHRL, PTGER2, TLL1, SLC40A1, OSCAR, SIGLEC10, P2RY13, SAMD9L, PKHD1L1, TECRL, SHISAL2A, CD96, SLC5A5, NLRP3, CNR2, EVI2B, HP, FGR, ITGB2, MEF2B, KIF21B, PRSS1, CD300A, CARD11, GPR35, LYZ, SOX30, UTS2, CD52, ITGAL, RASGRP2, IL18, PLCL2, BLNK, ADAMDEC1, LGALS2, FCHO1, KLRC1, PTPRCAP, HMHB1, CRYBB1, JCHAIN, RGS9, VSTM1, GCNT4, AIRE, TRAT1, SIT1, MRC1, GGTA1, CD5, CASP5, PSMB9, WARS1, OCM, DNAH8, CDC42SE2, PLAC8, GAPT, FPR3, EVL, P2RY12, P2RY6, SPOCK2, ADGRG5, CCR6, SIGLEC14, CD300C, CD84, CXCL16, CCL4L2, CD37, TFEC, XCL1, ETV7, ARHGAP25, ANKRD55, CD300E, CD2, CYP2C8, IL4I1, FCRL2, TNFRSF25, TCL1B, CCR3, BATF, ABCB11, OAS1, SECTM1, IL27, UNC5A, EDAR, FPR1, SNAI3, TRANK1, ABCD2, AKAP14, PTPN7, GADD45G, SLFN13, CCL19, C1QB, MEP1A, KLRC3, CR1, MS4A6A, SOWAHD, HTRA4, GPR141, IZUMO1R, CD48, CXCL11, LAPTM5, TXK, SIGLEC7, XCL2, CD14, CEBPE, IL4, PTGDR, ERAP2, APOBEC3D, CMKLR1, WDFY4, ALOX5AP, IRF8, HTR3A, SCN3A, IL26, RASAL3, PCDHAC1, IKZF2, UBA7, LBP, RASSF5, WNT1, TMEM171, WDR49, TNFSF11, TYROBP, NLRP6, SLCO2B1, RBP5, CLIC2, PDCD1LG2, CHST15, PCED1B, SLC12A3, NEUROG3, PRDM8, CRIPTO, FCRL3, MYB, FOXP3, PSG5, CLIC5, ABI3, RHOF, SH2D2A, TCL1A, ACKR1, P2RY8, LSP1, GZMH, CD8A, ACOXL, FLT3, TREML2, PIK3IP1, CD8B, AIM2, KRT72, TSPAN32, ICAM2, TNF, ACY3, RGS18, GPR31, FCN1, CLEC4E, BTN3A1, ISG15, FGL2, PTPRQ, BTN3A3, DPPA4, SLC6A7, ART4, CD6, CD180, ADRA1A, VSIG4, GRAP2, CPNE9, GIMAP1, CPA5, CXCR3, S1PR4, SIRPD, VPREB1, KIR2DL3, LAIR2, SIGLEC11, HMSD, TBC1D10C, FUT7, PAX5, CSF1R, CLEC17A, CIMIP2B, FCER2, SLC7A7, CIITA, CIMAP1B, BICDL1, TMEM37, CLC, DPEP1, TIPE2, SIGLEC16, NPHS1, MTTP, HSH2D, GPA33, CYSLTR1, UGT2B15, MYO1A, IL32, POU2AF1, NCF2, GPR132, CCL4, NKX6-3, SNX20, CTSW, KCNJ5, CUX2, BCL2L14, PLD5, IL21R, SIGLEC1, SMTNL1, GBA3, APBB1IP, RAC2, GUCY2C, APOL6, DNASE1L3, LAT, NCR3, CD72, CD274, CD1C, NIBAN3, GPBAR1, FAM163B, PRR5L, HVCN1, SAMD3, IL17REL, PCDH11Y, ILDR1, ACRBP, IDO1, ICOS, TLR9, CELA1, TOX2, GPR142, NPY1R, NCR2, VIPR1, PIK3R6, AOAH, PLA2G7, IQCF1, BMP10, FAM170B, UBASH3A, PTGER4, PRKCQ, IGLL1, SELP, RARRES1, KLHL33, IL12B, BTG2, UPK3A, MACC1, SKAP1, ITIH3, SLC9A9, ATP1A4, TRAF3IP3, KLRK1, CRIPTO3, CSN3, TBX21, MMP12, PARP15, APOL3, RNASET2, LY9, FCMR, APOL4, TNIP3, CLEC4D, CREB3L3, CEBPA, PTPRN2, CD200R1L, GPR84, LCP2, LILRB3, MOGAT2, STAP1, ZNF80, FGD2, GIMAP7, BASP1, ANKRD22, ACKR5, DDX60, SLFN12L, GPR171, SLAMF7, PIK3R5, NAPSA, DRAM1, GBP5, NETO1, DUSP29, EVI2A, ANO9, REC8, GPR18, CXCR5, GNG8, AIF1, SLC27A2, DAPP1, C4A, ANK1, APOBEC3H, RSAD2, XCR1, C4BPB, VWA5B1, UNC13D, C1R, PARP12, IFI27, CCR2, SLC2A5, GIMAP4, PARP14, CXCR6, THEMIS, SLAMF1, TSHR, TIMD4, SAMSN1, RIPK3, SERPING1, GLRX, STYK1, IL17C, SLA, VSX2, CACNG3, CXCR4, AIPL1, CD226, TCF7, FBP1, SEL1L3, PNOC, DEFA4, MS4A1, LRRC25, GPR174, GP5, CD300LF, CD244, RAB37, UCP2, CCR1, SRGN, ANKRD29, LAX1, PVALB, NKG7, PSTPIP1, ITK, NXPE4, BEND4, LGALS9, STK17B, GBP4, DIO3, SIGLEC6, CXCL9, MSR1, TNFSF8, AHSP, SASH3, H1-3, IL18BP, MIXL1, PATL2, DUSP2, GNGT2, INMT, PTPN22, TREML4, DIO1, PACSIN1, IGFLR1, ZBP1, CD200R1, DMRT3, CCDC88C, CXCL12, CHST4, BHLHA15, TIFAB, SP140, VOPP1, CD86, MUSK, GMFG, TBXT, ALPK2, TNFRSF18, OR10G2, LIMD2, EMB, MARCO, HSD11B1, CASP10, ASMT, CCL24, GPR15, MAP4K1, LPAR5, KLRG1, SAMHD1, HAMP, VCAM1, PVRIG, SYNDIG1, ITM2A, GLP2R, IKZF3, IL33, TNFRSF13C, C3AR1, IL5RA, C7, IRGM, TNNI2, IFNA21, APOBEC3G, CFHR1, DCC, IL7R, DAZL, SLC8A1, SMIM43, ITGB7, HAVCR1, IL3RA, MYO7A, AKNA, BIRC3, SDS, KIR3DL1, SYTL1, IKZF1, KLRC2, APOL1, ARHGDIB, KIR3DL2, CARD9, OASL, KBTBD8, CCL3L3, AKAP5, ABCC3, PROKR2, PILRA, IL18RAP, GPR160, DENND2D, CCDC88B, ASGR2, CX3CR1, DOCK2, TRIM22, ARHGAP30, CLEC12A, LILRA1, NCKAP1L, UBD, FOXD4L3, ARL11, IL7, GRAP, SLA2, ADAP2, LILRA4, IL10RA, CTSS, KCNA3, KCNJ1, CD19, ABCB1, CBFA2T3, BTLA, LILRA3, EBI3, RASSF6, CCL21, DUSP26, TNFRSF1B, LY86, SLAMF6, CST7, PLCB2, JAML, TMIGD2, IFI30, TOGARAM2, SLC29A3, RGS13, PTPN6, NCF1, PM20D1, GBP7, SELL, CEACAM4, ADRA2A, SSTR2, PECAM1, ZBTB32, SELPLG, LCN8, PPP1R16B, LTB, ELAPOR1, RUFY4, FCRL5, CXCL13, CLU, CD1E, FMNL1, AMPD1, MNDA, KLRB1, LAP3, CPA6, ADCY7, NFAM1, FCRL6, TESPA1, STAB2, TAS1R3, DNAJC5B, SERPINF2, PSME2, EPHA1, SLC22A3, KCNK12, SLC1A2, GCNT1, SYT15, AOX1, SPNS3, NLRC4, TNFSF10, TNFAIP8, CYBB, HCLS1, RSPO3, LAG3, DDX4, GPR82, FASLG, PGGHG, CCL2, ZNF683, ACAP1, GZMB, MYBPC2, PLCH2, CLEC9A, LILRB4, UBE2L6, EAF2, TMEM176A, ZC3H12D, S1PR1, GFI1, TTC7A, FAM151A, CD3E, HPD, GIMAP8, CD300LB, VAMP5, PIK3CG, RAB19, PIM1, NCF4, IL2RB, ADORA3, DOCK11, GRAPL, DOCK8, RIPOR3, TLR10, TARP, MYBPC3, CD7, OR56B1, CCR4, IL2, SUSD3, IL21, RASGEF1B, CARMIL2, GPR183, LILRA6, SYTL3, PRKCB, ZNF385D, KCNK13, GIMAP5, WNT10A, APOF, CD5L, MYO1G, RGS7BP, SPIC, PARVG, ITIH1, ZMYND15, GRIN3A, ABI3BP, C3, FFAR4, CD4, MMP25, CD1B, P2RX1, PLEK, HCK, SOCS1, ZPBP2, CCDC69, SLAMF8, KIR2DS4, GBP2, SLC15A3, ICAM3, HK3, DPEP2, RGL4, C1S, SEMA4A, KEL, SPI1, OTOF, BFSP2, SLC22A2, LAIR1, INSM1, NEXMIF, CD40LG, CIB3, FXYD2, CCL8, DRD5, FCER1G, CCR5, PLAAT2, DNTT, FAM153A, FAM177B, LIM2, GZMA, ADA2, TLR8, SYK, CAMK1D, JAK2, IL2RA, SUCNR1

Column: 43018_2025_963_MOESM14_ESM.xlsx-ED_Fig_3i_ref_markergenesetl-Tirosh_MITF
Genes (97): HPGD, ACSL3, TNFRSF14, ADSL, PLP1, ROPN1, MYC, PON2, SUSD5, QPCT, LZTS1, MLPH, SORT1, AKR7A2, GPR143, MYO10, WDR91, MTMR2, OSTM1, DOCK10, SNCA, IGSF11, ELOVL2, SLC45A2, PIGY, SLC24A5, GNPTAB, EIF3E, ATP6V1B2, SLC25A5, GPNMB, RDH11, CNDP2, HACD3, IRF4, APOE, SLC35B4, BNC2, CDK2, CAPN3, TFAP2A, PDE10A, SGK3, FOSB, CTSK, S100B, STAM, PTPRZ1, EXOSC4, TMEM98, RAP2B, MITF, JUN, SLC19A2, ETV5, ASAH1, VAT1, RELL1, FDFT1, DNAJA4, CYP27A1, ERGIC3, PMEL, ERBB3, SLC7A5, CELF2, HPS5, RAB38, STX7, LIMA1, CTSA, TBC1D7, ARPC1B, PIR, ALDH7A1, SCAMP3, GRN, TM7SF3, IGSF8, ABCB5, PLK2, SLC19A1, PIGS, GYG2, CHL1, TYR, MLANA, CD99, CDH1, SDCBP, HMCN1, MAGED1, SIRPA, CPNE3, LOXL4, KLF6, TOB1

Column: 43018_2025_963_MOESM14_ESM.xlsx-ED_Fig_3i_ref_markergenesetl-Tirosh_AXL
Genes (99): UPP1, SLC16A6, TUT7, DRAP1, PPL, S100A10, SEC14L2, UBE2J1, COL6A2, PLAUR, ENO2, S100A6, CITED1, MTHFD2, RHOC, TIMP1, RIN1, TYMP, NECTIN2, DDR1, LTBP3, LCN2, CFB, GPC1, TRIM47, ESYT2, PLEC, PPFIBP1, TMT1B, GLRX, UCN2, TMEM45A, CTNNA1, TRIML2, NNMT, TMSB10, CD52, SLC22A4, GADD45A, TBC1D8, CDKN1A, AXL, SPHK1, AIM2, SH3BGRL3, PFKFB4, TREM1, CXCL8, CD82, SLC2A1, HPCAL1, SDC4, TNFRSF12A, PDXK, ZYX, MAP1B, CRIP1, SESN2, TENT5A, GNB2, UBE2C, PMAIP1, TCN1, FGFRL1, STRA6, JMJD6, CADM1, NGFR, FSTL3, ANGPTL4, SERPINE1, HAPLN3, P4HA2, IGFBP3, BACH1, CIB1, PHLDA2, S100A16, SPATA13, GBE1, RAB36, LOXL2, S100A4, SOD2, CD109, SLC25A37, FN1, COL6A1, GLRX2, DBNDD2, SLC16A3, GEM, IL18BP, CHI3L1, FOSL1, PEA15, ARHGEF2, MT2A, ERO1A

Column: 43018_2025_963_MOESM14_ESM.xlsx-ED_Fig_3i_ref_markergenesetl-Hoek_INV
Genes (45): EGFR, S100A2, ITGA2, OSMR, KCNMA1, NRP1, PODXL, PDGFC, FST, TPM1, MYOF, TNFRSF11B, AXL, ZEB1, SLIT2, TRAM2, TPBG, FGF2, ADAM12, SLC22A4, CDH13, NUAK1, FOXD1, COL13A1, F2RL1, WNT5A, TCF4, EFEMP1, NTM, DPYD, AMOTL2, BIRC3, HS3ST3A1, CRIM1, TLE4, CCN1, FZD2, CDK14, FLNB, ITGA3, SYNJ2, THBS1, LOXL2, HEG1, CRISPLD2

Column: 43018_2025_963_MOESM14_ESM.xlsx-ED_Fig_3i_ref_markergenesetl-Hoek_PRO
Genes (52): TRPM1, BIRC7, GPRC5B, CDK5R1, DAPK1, STX7, FAM174B, GPM6B, C21orf91, RHOQ, WDR91, MLANA, TNFRSF14, GPR143, CDH1, SIRPA, CDK2, SEMA6A, KAZN, HPS4, CAPN3, CEACAM1, PIR, OCA2, IVNS1ABP, ST3GAL6, PLXNC1, MBP, RGS20, GALNT3, ZFYVE16, INPP4B, DCT, GYG2, ACP5, ADCY2, ASAH1, MICAL1, MITF, PMEL, GNPTAB, IRF4, RAB38, RAB27A, NR4A3, TYR, MYO1D, RRAGD, TYRP1, APOE, PHACTR1, SLC45A2

Column: 43018_2025_963_MOESM14_ESM.xlsx-ED_Fig_3i_ref_markergenesetl-Flynn_LNup
Genes (101): IFI35, PEX5, MRAP, SMIM24, SHROOM1, TRIM6-TRIM34, OASL, PARP12, USP18, SLC16A2, UNC80, ABLIM1, GBP1, MX2, TNFSF10, PITX2, OAS1, STAT1, LGALS9, IRGM, IFI44, PARP14, DNAH11, IFIT1, FAM13A, UBE2L6, PTGR1, TCF24, PABPC5, PABPC4L, XAF1, IFIT3, CLEC2D, GBP7, ATF7IP, RSAD2, HLA-B, HELZ2, IFI27L2, CTSZ, TRIM5, IRF9, IRF7, CASP6, ZNF709, SAMD9L, DPYD, FBXO36, EFCAB3, GBP2, RNF31, IFI27, PARP9, TCAF1, HLA-C, STAT2, IFIT1B, BST2, NSD1, TRIM21, DBX2, HPDL, SLC4A8, ISG15, GBP4, HSPA2, DHX58, DDX60, TLR6, CD274, ZNFX1, DTX3L, TRIM25, SLC1A1, BIRC3, FBXO17, PARP10, ADAR, TANK, RNF213, TLCD2, ARHGEF37, TDRD7, OAS2, LGALS9C, IFIH1, GBP6, SNAI1, ASB16, LGALS3BP, MX1, SHBG, IFI27L1, FSTL3, HLA-E, LGALS9B, IGSF11, TRIM34, RTP4, LDHD, KIAA1217

Column: 43018_2025_963_MOESM14_ESM.xlsx-ED_Fig_3i_ref_markergenesetl-Flynn_parentup
Genes (74): BNIP2, SLC25A38, FBXO22, SHMT2, RPS25, ZDHHC3, RYK, RPUSD4, ARF6, TAL1, AMOTL1, GTF2A2, EXOG, RPL29, MORF4L1, USP44, TMA7, RAB8B, SENP6, ALKBH8, IGF1R, PIGB, TMOD3, MRPS22, UBP1, C11orf96, EDC3, PHLDA2, CEP57, RPL4, TMEM123, MRPL3, OXSR1, TSC2, SFT2D1, DIS3L, ADPGK, RBM7, PDCD6IP, TRAPPC4, CEP63, RHOA, LEO1, EPOR, IREB2, PGM3, ARPP19, AZI2, VASH2, POLR2M, ARCN1, GCLC, VPS26B, NFRKB, DCUN1D5, NEDD4, TBX15, ZNF202, DPYSL5, PCBP4, NEK10, USP28, FEM1B, SIRAL1, ETFA, UBASH3B, GOLM1, ELOVL4, MTFMT, ACP3, CWC15, PAFAH1B2, SDC3, ELP6

Column: 43018_2025_963_MOESM17_ESM.xlsx-ED_Fig_6a_NCTF_target-gene
Genes (351): PJA1, NSMCE4A, SBNO2, WDR17, RELT, FUT6, STAT3, SLC39A11, LAP3, CLPX, TC2N, PTMS, RP2, XRCC2, NFIX, KDM4D, SLC46A3, CD6, MARCKS, CAMK2B, PHACTR2, COL8A2, BMPR1B, LASP1, ZBTB44, IL18BP, RAPH1, MYOT, MTMR4, SP140L, BSCL2, CCDC117, CALN1, RNF44, CCNL1, ZC3HAV1, MX2, HLA-A, MDH1, XAF1, HLA-C, IFI44L, RNF145, RAP1GAP, DTX3L, SAMHD1, LRP2, TAPBP, KEAP1, TRIM22, PSME1, MTUS2, SPTB, GNL3L, ARNT2, NCKAP5L, NECAB1, PDXDC1, PNP, UBE2L6, EIF2AK2, FKBP5, FRY, UCP3, IRF1, PLEKHG6, TOB1, VGLL4, PPAN, NMT1, MAPK10, CSPG4, GLIS3, TRIM46, GABRP, APOL6, ATP10D, EPSTI1, RASAL2, PDIK1L, BATF, ADAP1, SLTM, DOCK9, PPP3CC, HERC6, BIRC3, RUFY4, FRMD4B, CLCN4, TCF7, STAT1, HERC3, PAFAH1B2, TRAFD1, SNX19, KANK1, CHRNA1, LATS2, KLHL21, PARP9, BDH1, ZNF354A, CHST10, ZMIZ1, PLEKHG3, LOX, ADCY1, SMOX, SFMBT1, ZNF317, HSPBAP1, LYG2, CSF1, FGF1, FXYD6, GBP2, CRTC1, ZNF445, HDX, STARD13, CREBBP, EYA1, SAMD9, CCL5, ZNF365, CDC42SE2, PBLD, GRPEL1, SUB1, MTIF3, SIAH1, GRM1, SLC25A25, HDAC6, SP100, GLI2, IFIT2, NKX3-1, USP38, PPP2CA, LGALS9, ADAMTSL1, LPO, P4HA2, IFIH1, POPDC1, TMBIM1, OAS1, RHBDF2, IFT70A, VASH1, RUSC1, PIPOX, CXorf38, IFIT1, BTG1, SLC7A8, PDXK, B2M, INTS3, RDX, LCP2, WIPF1, CEP350, SSBP2, SULT1B1, TAP1, IL16, STK38L, STX1A, APOL3, PGS1, TFIP11, IDH2, IFIT3, ZNF710, ARPC4, KCNV2, MAX, GNL2, NFKBIA, C1orf21, SVIL, ADAR, PHOX2A, NMI, ARHGEF19, BAK1, HLA-DRA, GAB1, UBD, ANO10, PLK2, LGALS3BP, IFI6, GJA5, CRHR2, CD74, ZNG1E, PARP14, TMEM50B, SLC15A3, IFIT5, PIK3CG, SAMD9L, USP44, FH, BBS12, RNF213, BAHD1, TAP2, TMEM63A, BATF2, C1RL, SEMA4B, PSME2, NFKBIZ, OGFR, ANXA2, LYPD6, GPR160, LMNA, RNF24, ARHGAP18, NLRC5, CBLB, ANKRD44, RFX8, CNR2, MAPK9, CFB, FBXO33, APOL2, LRRC17, NFATC2, CPT1A, SERPINE1, PSMB10, APOL1, SENP8, LMAN2, RSPRY1, KHNYN, PLA1A, MCRS1, DDI2, NEXN, OAS3, HLA-B, INTS12, CXCL10, SDC4, N4BP1, NOX4, BAIAP3, AFAP1L1, INPP5B, BST2, C15orf61, DDX60L, JUND, ZBTB34, NUAK2, PPFIBP1, DPP3, COL27A1, SLC5A3, MAP3K11, AK5, FN1, TNC, PSMB9, HLA-F, HLA-E, PLEKHG1, TSC22D3, PIK3C2B, CDIPT, PHC2, FOXO1, VAV3, GINS2, MED27, PWP1, SLC2A13, LIMK1, GALNT2, KIAA1217, SUPT7L, MAN1A1, GTF2H1, HIVEP3, FRMD5, CEACAM1, NCOA7, GBP1, SLC25A43, KIAA0040, HMGN5, TNFSF10, BANP, ICA1L, ERAP1, COL4A1, ARHGAP10, IRF9, MOV10, LRRFIP2, C3orf38, RGS1, BDNF, DEK, OAS2, HYOU1, TEX264, ELMO2, CBX8, CRTAC1, HOXC9, APOL4, PARP11, ANKIB1, CC2D1B, DCP2, CDC42EP3, PLSCR1, TNFAIP3, MATN2, USP13, G3BP2, PODXL, INA, CAPZA1, IFI44, ZBTB37, PDE11A, DCBLD2, PSD2, CACNA2D2, SOX13, GLP2R, IP6K3, ODC1, SMAD1, IL6R, IFI27, ZNF574, TMEM167B, SKIC8, GPRC5C

Column: 43018_2025_963_MOESM18_ESM.xlsx-ED_Fig_7a-Gene
Genes (268): CNN1, PLAU, MMP15, SOX9, SORL1, BCHE, AR, CHST1, CRIM1, DENND2D, PHLDB2, IGFN1, SLAMF7, SLC7A8, IL12RB2, MAP1LC3A, TRIM63, IER3, HHEX, SCN5A, SLC16A6, FLT1, PAWR, TPPP, TTC39A, PSG4, FAT4, PRKCB, CPA4, DSE, COLEC10, MGST1, SCNN1A, NTNG1, ABTB3, SH3PXD2A, MICAL2, IL16, HES7, F2RL1, TRPM1, KRT8, TNFAIP2, SLC16A14, STK32B, RNASE1, PMEPA1, ZIC2, SEMA3B, SEMA3E, PCDH7, KISS1, ZNF469, PCSK6, PSG9, NAV2, UCP2, BST1, EBF3, MYEOV, RUNX3, DRD2, ZNF185, MUC5B, TMEM47, SERPINB7, CCL18, BDNF, PDGFC, ABCB5, CLU, NES, GDNF, DNAJA4, PLAC8, NR4A3, PADI3, FERMT1, PYCARD, CADM3, TOR4A, KRT81, SLC38A4, ATP8B1, PHLDA2, CDH1, PRSS33, TMEM184A, AJUBA, SULF1, FOXA1, GLIS2, SAMD12, QPCT, ELFN2, GLI2, ENTHD1, EML1, TNFRSF14, KRT80, CCDC171, SLC8A1, ABCD1, ATP6V0D2, GPR143, SEMA6A, KRT86, FLNC, LRRC15, TOX, TCAF2, TFAP2C, ABCA6, ITGB8, CDH4, PLA2G7, SH3RF2, MYO1D, PCSK5, SELENBP1, SACK1H, SECTM1, TGFA, FXYD3, ZNF467, SLC24A3, OCA2, CX3CL1, SAMD11, PSG5, TGFBI, LXN, GALNT6, ADAMTSL1, BNC1, BASP1, TMEM200A, ADAM23, FAM135B, CALB2, PITX1, TBL1X, ANGPTL4, RNF144B, EGFR, CEMIP, CYB5R2, NTM, VASN, TSPAN7, TMEM40, KRT18, TBC1D2, CCDC88C, HMOX1, LAMA5, S100A6, CD96, IRS1, GDA, TRERF1, VEPH1, FAT3, CCL2, IL7R, PRDM7, CXCL8, XYLT1, IL4R, RAPGEF4, MAPK4, ANKRD1, TMEM171, CFAP61, CDYL2, ST8SIA5, FEZ1, LYPD6B, GOLGA7B, MAT1A, CHST2, NMT2, DMBT1, RNLS, ANO4, TSPAN10, AKAP19, RUNX2, SCRG1, CREB3L1, MLANA, PLAGL1, GDF11, GFOD1, SLITRK6, RGS12, DIO2, ALDH1A1, COL9A1, NUAK1, SHISA2, CADM1, NRXN3, ADCY2, ACSL5, TDRD3, PXYLP1, CDH3, AIM2, GATA2, EPHA5, WNT5A, CYP2S1, PBX1, CSRP2, RAMP1, DOCK2, ZDHHC11B, KCNAB2, AMIGO2, KCP, KIAA1755, FAM174B, SFRP1, MCAM, ABCG2, F3, PKP2, ZDHHC2, CORO6, EHF, PLBD1, HSD17B14, LRRTM4, CARD11, CEACAM1, CACNA2D3, GPRC5C, KRT7, MECOM, FOXC2, CCDC69, TSPAN13, JUP, SLPI, NPR1, SOX2, CDK15, PRUNE2, SFN, ANKRD30B, FMNL1, CTSS, OPRD1, SERTAD4, CAPG, ODAD2, PLEKHA6, COL11A2, GPRC5A, DEPDC7, LSAMP, MAMDC2, ARHGAP29, CITED2, SOD3, NELL1, APOLD1

Column: 43018_2025_963_MOESM20_ESM.xlsx-ED_Fig_9a-Unnamed_0
Genes (6): CD276, NT5E, CD274, PVR, ENTPD1, CD200
